Paper: PMC5421828
Gene lists read by software from the paper's tables and supplementary files (Rummagene). Names were converted to human gene symbols, whatever the organism studied; row order is not kept.

Column: oncotarget-08-24077.nxml--Unnamed_0
Caption: First, we investigated the association between cognitive aging and **2**  Linear regression models of associations between the MMSE scores and 17 selective AD-related genes, which have an evidence of association (P < 0.05)GeneCASS4CD2APCD33CR1EPHA1FERMT2MEF2CMS4A4AMS4A4EMS4A6EPICALMPLD3PTK2BRIN3SLC24A4SORL1ZCWPW1
Genes (17): CASS4, CD2AP, CD33, CR1, EPHA1, FERMT2, MEF2C, MS4A4A, MS4A4E, MS4A6E, PICALM, PLD3, PTK2B, RIN3, SLC24A4, SORL1, ZCWPW1

Column: oncotarget-08-24077.nxml--Interaction_model
Genes (7): CASS4, EPHA1, FERMT2, MEF2C, PLD3, RIN3, SLC24A4
